Paper: PMC12061330
Source: Rummagene, which extracts columns of genes from supplementary tables. Genes are given as human symbols even where the study used another organism, and not in the table's order.

Column: ADVS-12-2502416-s001.docx-0-Interactor_Name
Genes (190): AATF ABT1 ACE2 ADARB1 AEN ANLN APEX1 AURKAIP1 BAG6 BET1 BIRC3 BMI1 BMS1 BRAF BRD7 BUD13 CAND1 CARF CBX8 CCDC8 CCNF CD6 CDK9 CDKL2 CEBPZ CENPA CEP19 CHD3 CHD4 CIC CLK3 COIL COX8A CUL3 CUL7 DCAF4 DCPS DDX21 DDX23 DDX27 DDX31 DDX52 DDX54 DDX56 DGKZ DHX40 DOT1L E2F4 E2F6 EBNA1BP2 EED ERBB2 ERCC4 ESR1 ESR2 ETV3 FANCC FGF13 FGF3 FGF8 FKBP5 FOSL1 FRK FZR1 G3BP1 GATD1 GRM2 GRSF1 GRWD1 GSK3B H2AB2 H2AC25 HERC5 HMGN2 HNRNPK HNRNPU ILF3 JUN KIF14 KIF23 KLF12 KLF4 KLF9 LARP7 LGR4 LHX1 LHX2 LLPH LMNA MAFB MAK16 MAPK8IP2 MAST1 MAU2 MECP2 MEN1 MNDA MTDH MTF1 MYC MYCN NDC80 NEIL1 NFKB1 NLE1 NOC2L NOC3L NOL6 NOP2 NOP56 NOP9 NPM1 NR2C2 NTRK1 NUP43 OBSL1 OPTN PARP1 PDS5A PKN2 POLR1E POLR1G POP4 POP7 PPM1A PPP1R3A PRC1 PRKRA PUM3 PURG RAB9A RAF1 RBM19 RBM28 RBM4 RBM4B RC3H1 RC3H2 RHOA RMP64 RPF2 RPGRIP1L RPL14 RPP25 RPP40 RRP1B RRP7A RRP8 RRS1 RSBN1 SENP3 SGPL1 SLIRP SLX4 SMC1A SMC3 SMC5 SNX6 SOX15 SOX2 SPTLC2 SRP68 SRPK1 SRPK2 SRPK3 SRSF6 SSBP4 STAG2 STAU1 STIP1 SURF6 SUZ12 TAF1A TLX2 TMEM67 TNIP1 TP53 TRIM28 TTC28 UBE2H USE1 VRK3 WDR5 WIF1 WWTR1 XPC XRN2 ZBTB2 ZC3H3 ZNF48
